Paper: PMC9414743 (part 1 of 6)
Source: Rummagene, which extracts columns of genes from supplementary tables. Genes are given as human symbols even where the study used another organism, and not in the table's order.

Column: NIHMS1797327-supplement-4.xlsx-Sheet1-Top_100_Upregulated_genes_FDR-q_0_01_in_FHCR_SU2C_UCSF_pure_samples_listed_in_2_404_PCO_genes
Caption: mixed samples by deconvolution (<60% pure), we generated subtype-specific gene expression heatmaps (Figure 2A; **Table S3**)
Genes (99): ABCC4, ACACA, ACADL, ACP3, ACSL3, ACSM3, ADRB2, AFF3, ALDH6A1, ANKRD29, ANKS1B, AR, ARHGAP6, ARHGEF26, BAIAP2, BMPR1B, C1orf116, C1orf21, CCND1, CDYL2, CHPT1, COLEC12, CPNE4, CREB3L4, CROT, CYP39A1, DCXR, DLX1, EHF, ELL2, ERGIC1, FASN, FGFRL1, FOLH1, GALNT7, GATA2, GLUD1, GLYATL1, GREB1, GRIN3A, H2AJ, HOMER2, HPN, IGF1R, IRS1, IRS2, IRX3, IVD, KCNN2, KLF15, KLK4, LGR4, LIMCH1, LONRF2, MAOA, MBOAT2, MCCC2, MLPH, MYC, NEDD4L, NKX3-1, PDE9A, PDLIM5, PLA2G7, PLD6, PLEKHH1, PMEPA1, PPP3CA, RAMP1, RANBP3L, RDH11, RHOU, SH3RF1, SLC22A5, SLC25A27, SLC35F2, SORD, SPDEF, SPON2, STEAP1, STEAP2, SYNGR2, TBX3, TM7SF2, TMCC3, TMEM192, TMPRSS2, TRIM36, TTLL12, TUB, TUBA3D, UNC13B, VIPR1, ZBTB16, ZG16B, ZNF385B, ZNF577, ZNF613, ZNF649

Column: NIHMS1797327-supplement-4.xlsx-Sheet1-Unnamed_1
Caption: mixed samples by deconvolution (<60% pure), we generated subtype-specific gene expression heatmaps (Figure 2A; **Table S3**)
Genes (100): ADAM19, AKR1C1, ANO9, ANXA1, ANXA2, ARHGAP23, ARHGDIB, ATP2A3, ATP2B4, BMAL2, CASP10, CDH2, CHI3L1, CHST11, CHST15, CNN2, CRIP1, CRIP2, CTHRC1, CTSC, DAB2, DAPP1, DHRS9, DOCK11, DPYSL3, EFHD2, FMNL3, FXYD5, GBP1, GIMAP2, GRAMD1B, HDAC9, HLA-A, HLA-DRB5, HLA-E, IER3, IFI16, IFI44, IFI44L, ISLR2, ITGA2, ITGB4, ITPRIP, KIF26B, LAMP3, LGALS3, LTBP1, MACC1, MBNL2, MDFIC, MLKL, MSN, MUC1, MX1, MX2, MYOF, NKD1, NMI, OAS2, OASL, OPTN, PALLD, PCDH9, PDLIM1, PGM2L1, PLCE1, PLEKHA2, PLEKHG1, PLSCR1, PLTP, PRICKLE2, PRKD3, PTPRE, PYCARD, RSAD2, SAMD9, SAMD9L, SATB1, SERPINA1, SERPINB1, SH3BGRL, SLFN13, SPATS2L, STING1, SULF1, TAGLN2, TGFBI, TLR4, TM4SF1, TMPRSS13, TMSB4X, TPBG, TRIM38, TTC39B, UCP2, VCAN, VIM, VOPP1, WIPF1, XAF1

Column: NIHMS1797327-supplement-4.xlsx-Sheet1-Unnamed_2
Caption: mixed samples by deconvolution (<60% pure), we generated subtype-specific gene expression heatmaps (Figure 2A; **Table S3**)
Genes (100): ABLIM2, ACYP1, AMPH, AP3B2, ASF1B, BTBD3, CACNA2D1, CACNA2D3, CCDC88A, CCNE2, CDC25B, CDC7, CDKAL1, CDKN2A, CDKN2C, CDKN2D, CEP55, CHGA, CHRNB2, COTL1, CRMP1, CRTAC1, CXXC4, DBNDD2, DERA, DNM1, DNMT1, DONSON, E2F7, EFR3B, ENO2, FBXO5, GAD1, GADD45A, GNAO1, GNG2, GPRIN1, GPSM2, GRIN2C, H2AZ2, HES6, HOXB2, HOXB5, HOXB6, HOXB7, IL13RA1, JAM3, KATNAL1, KCNH3, KCNH6, KIF18A, KIF19, KIF2A, LAPTM4B, LGI2, LPIN1, LYPD1, MAST1, MBIP, MET, MEX3B, MTSS1, NEB, NR2F1, NRCAM, NRM, NUAK1, PAM, PCNA, PEG10, PGAP1, PGBD5, PHYHIPL, PLEKHA1, PPM1D, PROX1, RBM38, RCAN1, RGS16, RNASEH2A, RUNDC3A, S100A6, SEZ6, SGCE, SLC36A4, SLCO3A1, SMYD3, SNCAIP, SSX2IP, STMN1, STX1A, SYT11, TEAD1, TNFRSF11B, TPX2, TRIM9, TUBA1A, TUBB2B, UBE2QL1, UNC13A

Column: NIHMS1797327-supplement-9.xlsx-Sheet2-Symbol
Caption: **Table S10**
Genes (58): ACP3, AKR1C1, AKR1C2, AKR1C3, AKT1, ALDH1A3, AR, ASCL1, CAVIN2, CDH1, CDH2, CDH3, CHGA, CHGB, CHRNB2, CTSC, DKK1, EGFR, EHF, ELAVL4, EMP3, ENO2, ERBB2, ERBB3, ERBB4, EYA1, FKBP5, FOLH1, GNG4, IGFBP4, IGFBP5, INSM1, ITGB4, KLK2, KLK3, MAOA, MSN, NKX2-1, NKX3-1, NRG1, PCSK1, PHLDA1, PLPP1, PMEPA1, S100A3, S100A4, S100A6, SCG3, SCN3A, SEZ6, SLC44A4, SNAP25, SOD2, STEAP4, SYP, TMPRSS2, UCHL1, VIM

Column: NIHMS1797327-supplement-7.xlsx-Overlap_Genes-enza_up_tp53_up
Caption: identify the signatures enriched in enzalutamide-treated cells as compared with TP53-silenced cells (Figure 6A; **Table S6**)
Genes (225): ABCA7, ABHD15, ACER3, ADAMTS1, AHR, ALDH5A1, ALS2CL, AMBRA1, AP3S2, APOL6, APP, ARHGEF3, ATE1, ATG9B, ATOSB, ATP8B1, ATP8B2, ATP8B3, ATXN1, B3GALT4, BAHD1, BASP1, BCAS4, BIRC3, BKGD, BMAL1, BMERB1, C17orf107, C19orf18, CACNA1H, CCDC28A, CCDC69, CCDC83, CCDC85A, CCPG1, CD302, CDC37L1, CDK17, CDKL5, CDKN2B, CHPF2, CIB2, CLMN, COG5, CPEB4, CRIM1, CRY2, CRYZ, CSF1, CTSB, CTSS, CYLD, CYP46A1, DAPK2, DDR1, DLG4, DNAJB2, DOK4, DPYSL4, DUSP6, EEIG1, EPAS1, EPHA1, ERAP1, ETNK2, EVA1B, FAM135A, FAM161B, FBXL2, FBXO30, FBXO42, FERMT2, FERMT3, FGFRL1, FKBP1B, FMNL1, FNDC3B, FSCN2, GAB2, GABARAPL1, GAD1, GDAP2, GPCPD1, GPR137C, GPR153, GPRC5B, HLA-B, HMG20A, IL4R, IL6ST, IRAK2, IRF6, ITGB4, ITPR2, JADE2, JAZF1, KANK1, KBTBD3, KCNG3, KCNH2, KCNS3, KCTD2, KCTD21, KIAA0513, KIF5C, LGMN, LHFPL2, LIFR, LMBRD2, LPGAT1, LRIF1, LRP12, LURAP1L, LYNX1, MAFF, MAN2A1, MAP1B, MAPK11, MAPK8IP1, MAPKAPK2, MARVELD2, MED13, MERTK, MFAP3L, MID2, MLF1, MME, N4BP1, NAMPT, NCOA3, NCOA7, NEBL, NEDD4, NFIL3, NMI, NPAS2, NTN4, OCLN, OPTN, OSBPL7, PAFAH2, PARM1, PCMTD1, PCMTD2, PDIK1L, PDLIM3, PELI2, PHC3, PIAS1, PIK3CA, PITPNM1, PLAAT4, PLS1, PMS2, PNMA2, PNPLA8, POFUT2, PPARA, PPIC, PPL, PPP2R5B, PRSS23, RAI2, RBL2, RCAN2, RIOK3, RNASEL, RNF144B, RNF145, RNF19A, SAMD12, SAMD8, SCPEP1, SCRN1, SECISBP2L, SH3PXD2A, SHC4, SLC41A2, SLC45A4, SLC4A11, SLC52A3, SLC9A7, SLC9D1, SMAD3, SMIM14, SP140, SPECC1, SPMIP4, SQSTM1, STPG1, SUSD2, SYNGR3, SYNM, SYTL2, TANGO2, TAX1BP1, TBC1D2, TBC1D8, TESK2, TGFBR3, TJP3, TLL2, TMEM167B, TMEM38A, TMEM50B, TMOD1, TNFRSF12A, TOM1L2, TRIM23, ULBP2, UPP1, USP25, VASP, VLDLR, WDR47, WNT4, WNT9A, ZBTB34, ZNF461, ZNF554, ZNF555, ZNF780B, ZNF879, ZNFX1, ZSWIM6

Column: NIHMS1797327-supplement-7.xlsx-Overlap_Genes-enza_up_tp53_dn
Caption: identify the signatures enriched in enzalutamide-treated cells as compared with TP53-silenced cells (Figure 6A; **Table S6**)
Genes (150): AAMDC, ABHD1, ACKR3, ACYP2, AGA, AK9, ALCAM, ANKRD16, ANKRD26, ANKRD36, ANTXR1, AOC1, AR, ARG2, ARHGAP32, ARHGEF17, ARHGEF38, ARID5B, ASTN1, BAIAP2L2, BAZ2B, BCHE, BMPR2, BMX, C1R, C1orf115, C2orf92, C3orf18, C4orf36, CACNA1D, CBLN2, CC2D2A, CCDC102A, CCDC122, CCDC180, CD274, CD83, CHST10, COL4A5, COL5A2, CPLX1, CPNE3, CRACDL, CSKMT, CYP4V2, DDC, DIPK2B, DQX1, DYRK1A, EBF3, EFS, EML5, EPHA3, ERMAP, EVL, FAM111A, FAM50B, FAXC, FBXL17, FBXO43, FER, FOLH1, GALNT3, GPR63, GPRASP1, GSAP, GTF2IRD2B, HENMT1, HOXA3, HSD11B1L, HTR2C, IDNK, IFT46, IL1RAPL1, IQCK, ITGB2, KCND3, KITLG, KLHL13, KLHL35, LGALS8, LIX1L, LPAR6, LRIG1, LRRC7, LRRN1, LRRTM4, LUZP2, MANEA, MAPK10, MDH1B, MMP16, MSRB2, MXRA8, NAALAD2, NAALADL2, NAP1L3, NEIL1, NETO1, NIPSNAP3A, NRG3, NUDT17, P4HTM, PARD3B, PGM1, PIGH, PLD1, PLGRKT, PPFIA2, PRKD1, PTPN13, REPS2, REST, RETREG1, RIMS1, SESN1, SGPL1, SI, SIRT3, SKAP2, SLC16A9, SLC25A21, SLC2A12, SLITRK3, SOBP, SOX13, SPAG16, SPEF2, SPG11, SRMS, SUPT3H, TARBP1, TBC1D19, TEX9, TMEM117, TSNARE1, TSPAN8, TTC34, UBE2E3, UTRN, VAMP1, VIM, WLS, WNK3, ZDHHC15, ZMAT1, ZMYND12, ZNF496, ZNF629, ZNF784

Column: NIHMS1797327-supplement-7.xlsx-Overlap_Genes-enza_dn_tp53_up
Caption: identify the signatures enriched in enzalutamide-treated cells as compared with TP53-silenced cells (Figure 6A; **Table S6**)
Genes (192): ABCC1, ACSBG1, ADAM23, ADAMTS17, AGPAT5, AKR1B1, AKR1B10, ANKRD17, ANKRD29, AOC2, APOL3, ARF4, ARHGAP26, ASPH, ATP10A, AZGP1, BAG3, BAK1, BCL3, BLVRB, BRINP1, CA12, CADPS2, CASP10, CASP7, CBR1, CBX2, CCDC40, CCL2, CCND3, CDR2L, CEP85, CKMT2, CNN2, CRYAB, CYP4F11, CYP4F12, CYP4F8, DAGLB, DCP1A, DDX27, DEK, DNM2, DPP4, DRAM1, EGF, EHD4, EIF1AD, ETS2, FCGR2A, FGFR3, FRMD8, FTH1, FYRD1, G6PD, GAN, GCG, GCLM, GK, GPR107, GPR158, GPRIN1, GPX2, GSK3B, H1-2, H1-4, H2BC17, H2BC26, HK1, HMOX1, HSD17B6, HSPH1, HTATIP2, HTRA3, HYDIN, ICOSLG, IL15, IL32, IMPA2, INF2, IRS1, ITPKC, ITPR3, JAM3, KCNK1, KLF4, KLK3, KPNA3, KRAS, KRT80, LARP4, LIMCH1, LRG1, LRRC59, LRRC8A, LSG1, LYSMD3, MAFG, MAP7D1, MAPK8IP2, MFN1, MFSD2A, MGAT1, MICALL1, MLX, MLYCD, MMD, MMP13, MMP15, MPHOSPH9, MRPS18A, MTMR11, MYB, MYL9, MYO9B, NCOR1, NDRG4, NFIC, NFKB2, NFKBIA, NFKBIE, NPC1, NPLOC4, NUFIP2, OPA1, OSBPL10, PDZD8, PGC, PGLYRP2, PHETA1, PLA2G7, PLEKHA8, POLH, PPP1R15B, PPP2R2D, PPP6R1, PRORP, PSCA, PUSL1, RASL11A, RBM24, RELT, RHBDF2, RUNX2, S100A14, S100P, SCARA3, SDC1, SEC13, SEC24A, SERINC2, SFN, SHROOM3, SLC16A3, SLC30A7, SLC35G1, SLC38A1, SLC3A2, SLC5A6, SLPI, SMIM13, SNCG, SPPL2A, SPSB1, ST6GAL1, ST6GALNAC4, STK39, STX1A, TEAD3, TGIF1, TMED9, TMEM37, TNFRSF10B, TNFRSF21, TNS4, TOR1AIP2, TRAF2, TRAF3, TRAPPC14, TRDN, TUBD1, TXNRD1, UBE2K, UGDH, VDR, VSIG10L, WHAMM, WIPI1, ZIK1, ZNF217, ZNF492, ZNF550

Column: NIHMS1797327-supplement-7.xlsx-Overlap_Genes-enza_dn_tp53_dn
Caption: identify the signatures enriched in enzalutamide-treated cells as compared with TP53-silenced cells (Figure 6A; **Table S6**)
Genes (197): ABCB10, ACTA2, ADCK1, ADH1C, ADK, AK4, AKAP1, AKAP7, ALDH16A1, APLN, AREL1, AVEN, B4GALNT4, BAX, BEND3, BRIP1, C10orf95, CABIN1, CCDC34, CCN1, CD33, CD4, CDCA7, CDCA7L, CDK4, CDKN2C, CDT1, CEL, CENPF, CENPH, CEP128, CFAP20DC, CLCN2, CLDN8, CLK2, COQ2, CPNE7, CREB3L4, CTSV, CUEDC2, DCPS, DDB2, DGKB, DGKH, DIAPH3, DIO1, DUSP23, DYNC2I2, EEFSEC, ELF5, ELOVL6, EPSTI1, FAM216A, FAM81A, FBRSL1, FBXW9, FDPS, FERMT1, FIBP, FLNA, FTCDNL1, FYB2, FZD8, GATD3, GIT1, GJB1, GNAI1, GRIN1, HAUS5, HELLS, HEPH, HK2, HMG20B, HMGB1, HMGB2, HMGN5, HNRNPA1, HNRNPA1L3, HSBP1L1, IGSF9, IQGAP3, ITGA6, ITPA, KCND2, KCNN2, KDM2A, KDM2B, KHSRP, KIAA1671, KLHL31, LCLAT1, LDHA, LIF, LRRC45, LRRIQ1, LSM7, MACROH2A2, MAPK15, MDM2, METAP1D, MEX3A, MIPEP, MMAB, MND1, MNS1, MRPS2, MT1G, MT2A, MYC, NFYC, NMU, NOL9, NRARP, NREP, NSD1, OBP2A, PDK1, PHGR1, PHLDA3, PIGM, PLEKHS1, PLOD2, POLA1, PPIA, PPP1R14B, PRDX4, PRKDC, PRKX, PRMT3, PRR7, PRRC1, QDPR, RALYL, RCC1, RFX6, RPL10A, RPL18A, RPS27A, RPS27L, RPS6KA4, RTL6, RTL8A, RTN4RL2, SAAL1, SAXO5, SFT2D3, SFTPA2, SFXN4, SLC16A14, SLC19A2, SLC22A3, SLC25A45, SLC29A2, SLC39A4, SLC6A11, SMKR1, SMPDL3B, SNRPF, SPATA18, SPATA33, SPC24, SPIN4, SPTBN2, STK36, TANC1, TBX1, TBX10, TDRD1, TFAP4, THG1L, THOC6, THRSP, TLCD3A, TM4SF1, TMEM185B, TMEM238, TMEM250, TMEM45A, TMSB15A, TMTC4, TNRC6A, TP53, TP73, TRAK1, TRIM65, TRIT1, TSEN2, ULK3, USP6NL, VASH2, VPS37B, WDR54, WNT10A, YEATS4, ZBTB44, ZBTB45, ZNF672

Column: NIHMS1797327-supplement-7.xlsx-enza_up_tp53_up_overlap-Unnamed_1
Caption: identify the signatures enriched in enzalutamide-treated cells as compared with TP53-silenced cells (Figure 6A; **Table S6**)
Genes (226): ABCA7, ABHD15, ACER3, ADAMTS1, AHR, ALDH5A1, ALS2CL, AMBRA1, AP3S2, APOL6, APP, ARHGEF3, ATE1, ATG9B, ATOSB, ATP8B1, ATP8B2, ATP8B3, ATXN1, B3GALT4, BAHD1, BASP1, BCAS4, BIRC3, BKGD, BMAL1, BMERB1, C17orf107, C19orf18, C2, CACNA1H, CCDC28A, CCDC69, CCDC83, CCDC85A, CCPG1, CD302, CDC37L1, CDK17, CDKL5, CDKN2B, CHPF2, CIB2, CLMN, COG5, CPEB4, CRIM1, CRY2, CRYZ, CSF1, CTSB, CTSS, CYLD, CYP46A1, DAPK2, DDR1, DLG4, DNAJB2, DOK4, DPYSL4, DUSP6, EEIG1, EPAS1, EPHA1, ERAP1, ETNK2, EVA1B, FAM135A, FAM161B, FBXL2, FBXO30, FBXO42, FERMT2, FERMT3, FGFRL1, FKBP1B, FMNL1, FNDC3B, FSCN2, GAB2, GABARAPL1, GAD1, GDAP2, GPCPD1, GPR137C, GPR153, GPRC5B, HLA-B, HMG20A, IL4R, IL6ST, IRAK2, IRF6, ITGB4, ITPR2, JADE2, JAZF1, KANK1, KBTBD3, KCNG3, KCNH2, KCNS3, KCTD2, KCTD21, KIAA0513, KIF5C, LGMN, LHFPL2, LIFR, LMBRD2, LPGAT1, LRIF1, LRP12, LURAP1L, LYNX1, MAFF, MAN2A1, MAP1B, MAPK11, MAPK8IP1, MAPKAPK2, MARVELD2, MED13, MERTK, MFAP3L, MID2, MLF1, MME, N4BP1, NAMPT, NCOA3, NCOA7, NEBL, NEDD4, NFIL3, NMI, NPAS2, NTN4, OCLN, OPTN, OSBPL7, PAFAH2, PARM1, PCMTD1, PCMTD2, PDIK1L, PDLIM3, PELI2, PHC3, PIAS1, PIK3CA, PITPNM1, PLAAT4, PLS1, PMS2, PNMA2, PNPLA8, POFUT2, PPARA, PPIC, PPL, PPP2R5B, PRSS23, RAI2, RBL2, RCAN2, RIOK3, RNASEL, RNF144B, RNF145, RNF19A, SAMD12, SAMD8, SCPEP1, SCRN1, SECISBP2L, SH3PXD2A, SHC4, SLC41A2, SLC45A4, SLC4A11, SLC52A3, SLC9A7, SLC9D1, SMAD3, SMIM14, SP140, SPECC1, SPMIP4, SQSTM1, STPG1, SUSD2, SYNGR3, SYNM, SYTL2, TANGO2, TAX1BP1, TBC1D2, TBC1D8, TESK2, TGFBR3, TJP3, TLL2, TMEM167B, TMEM38A, TMEM50B, TMOD1, TNFRSF12A, TOM1L2, TRIM23, ULBP2, UPP1, USP25, VASP, VLDLR, WDR47, WNT4, WNT9A, ZBTB34, ZNF461, ZNF554, ZNF555, ZNF780B, ZNF879, ZNFX1, ZSWIM6

Column: NIHMS1797327-supplement-7.xlsx-enza_up_tp53_dn_overlap-Unnamed_1
Caption: identify the signatures enriched in enzalutamide-treated cells as compared with TP53-silenced cells (Figure 6A; **Table S6**)
Genes (151): AAMDC, ABHD1, ACKR3, ACYP2, AGA, AK9, ALCAM, ANKRD16, ANKRD26, ANKRD36, ANTXR1, AOC1, AR, ARG2, ARHGAP32, ARHGEF17, ARHGEF38, ARID5B, ASTN1, BAIAP2L2, BAZ2B, BCHE, BMPR2, BMX, C1R, C1orf115, C2, C2orf92, C3orf18, C4orf36, CACNA1D, CBLN2, CC2D2A, CCDC102A, CCDC122, CCDC180, CD274, CD83, CHST10, COL4A5, COL5A2, CPLX1, CPNE3, CRACDL, CSKMT, CYP4V2, DDC, DIPK2B, DQX1, DYRK1A, EBF3, EFS, EML5, EPHA3, ERMAP, EVL, FAM111A, FAM50B, FAXC, FBXL17, FBXO43, FER, FOLH1, GALNT3, GPR63, GPRASP1, GSAP, GTF2IRD2B, HENMT1, HOXA3, HSD11B1L, HTR2C, IDNK, IFT46, IL1RAPL1, IQCK, ITGB2, KCND3, KITLG, KLHL13, KLHL35, LGALS8, LIX1L, LPAR6, LRIG1, LRRC7, LRRN1, LRRTM4, LUZP2, MANEA, MAPK10, MDH1B, MMP16, MSRB2, MXRA8, NAALAD2, NAALADL2, NAP1L3, NEIL1, NETO1, NIPSNAP3A, NRG3, NUDT17, P4HTM, PARD3B, PGM1, PIGH, PLD1, PLGRKT, PPFIA2, PRKD1, PTPN13, REPS2, REST, RETREG1, RIMS1, SESN1, SGPL1, SI, SIRT3, SKAP2, SLC16A9, SLC25A21, SLC2A12, SLITRK3, SOBP, SOX13, SPAG16, SPEF2, SPG11, SRMS, SUPT3H, TARBP1, TBC1D19, TEX9, TMEM117, TSNARE1, TSPAN8, TTC34, UBE2E3, UTRN, VAMP1, VIM, WLS, WNK3, ZDHHC15, ZMAT1, ZMYND12, ZNF496, ZNF629, ZNF784

Column: NIHMS1797327-supplement-7.xlsx-enza_dn_tp53_dn_overlap-Unnamed_1
Caption: identify the signatures enriched in enzalutamide-treated cells as compared with TP53-silenced cells (Figure 6A; **Table S6**)
Genes (198): ABCB10, ACTA2, ADCK1, ADH1C, ADK, AK4, AKAP1, AKAP7, ALDH16A1, APLN, AREL1, AVEN, B4GALNT4, BAX, BEND3, BRIP1, C10orf95, C2, CABIN1, CCDC34, CCN1, CD33, CD4, CDCA7, CDCA7L, CDK4, CDKN2C, CDT1, CEL, CENPF, CENPH, CEP128, CFAP20DC, CLCN2, CLDN8, CLK2, COQ2, CPNE7, CREB3L4, CTSV, CUEDC2, DCPS, DDB2, DGKB, DGKH, DIAPH3, DIO1, DUSP23, DYNC2I2, EEFSEC, ELF5, ELOVL6, EPSTI1, FAM216A, FAM81A, FBRSL1, FBXW9, FDPS, FERMT1, FIBP, FLNA, FTCDNL1, FYB2, FZD8, GATD3, GIT1, GJB1, GNAI1, GRIN1, HAUS5, HELLS, HEPH, HK2, HMG20B, HMGB1, HMGB2, HMGN5, HNRNPA1, HNRNPA1L3, HSBP1L1, IGSF9, IQGAP3, ITGA6, ITPA, KCND2, KCNN2, KDM2A, KDM2B, KHSRP, KIAA1671, KLHL31, LCLAT1, LDHA, LIF, LRRC45, LRRIQ1, LSM7, MACROH2A2, MAPK15, MDM2, METAP1D, MEX3A, MIPEP, MMAB, MND1, MNS1, MRPS2, MT1G, MT2A, MYC, NFYC, NMU, NOL9, NRARP, NREP, NSD1, OBP2A, PDK1, PHGR1, PHLDA3, PIGM, PLEKHS1, PLOD2, POLA1, PPIA, PPP1R14B, PRDX4, PRKDC, PRKX, PRMT3, PRR7, PRRC1, QDPR, RALYL, RCC1, RFX6, RPL10A, RPL18A, RPS27A, RPS27L, RPS6KA4, RTL6, RTL8A, RTN4RL2, SAAL1, SAXO5, SFT2D3, SFTPA2, SFXN4, SLC16A14, SLC19A2, SLC22A3, SLC25A45, SLC29A2, SLC39A4, SLC6A11, SMKR1, SMPDL3B, SNRPF, SPATA18, SPATA33, SPC24, SPIN4, SPTBN2, STK36, TANC1, TBX1, TBX10, TDRD1, TFAP4, THG1L, THOC6, THRSP, TLCD3A, TM4SF1, TMEM185B, TMEM238, TMEM250, TMEM45A, TMSB15A, TMTC4, TNRC6A, TP53, TP73, TRAK1, TRIM65, TRIT1, TSEN2, ULK3, USP6NL, VASH2, VPS37B, WDR54, WNT10A, YEATS4, ZBTB44, ZBTB45, ZNF672

Column: NIHMS1797327-supplement-7.xlsx-enza_dn_tp53_up_overlap-Unnamed_1
Caption: identify the signatures enriched in enzalutamide-treated cells as compared with TP53-silenced cells (Figure 6A; **Table S6**)
Genes (194): ABCC1, ACSBG1, ADAM23, ADAMTS17, AGPAT5, AKR1B1, AKR1B10, ANKRD17, ANKRD29, AOC2, APOL3, ARF4, ARHGAP26, ASPH, ATP10A, AZGP1, BAG3, BAK1, BCL3, BLVRB, BRINP1, C2, CA12, CADPS2, CASP10, CASP7, CBR1, CBX2, CCDC40, CCL2, CCND3, CDR2L, CEP85, CKMT2, CNN2, CRYAB, CYP4F11, CYP4F12, CYP4F8, DAGLB, DCP1A, DDX27, DEK, DNM2, DPP4, DRAM1, EGF, EHD4, EIF1AD, ETS2, FCGR2A, FGFR3, FRMD8, FTH1, FYRD1, G6PD, GAN, GCG, GCLM, GK, GPR107, GPR158, GPRIN1, GPX2, GSK3B, H1-2, H1-4, H2BC17, H2BC26, H2BC8, HK1, HMOX1, HSD17B6, HSPH1, HTATIP2, HTRA3, HYDIN, ICOSLG, IL15, IL32, IMPA2, INF2, IRS1, ITPKC, ITPR3, JAM3, KCNK1, KLF4, KLK3, KPNA3, KRAS, KRT80, LARP4, LIMCH1, LRG1, LRRC59, LRRC8A, LSG1, LYSMD3, MAFG, MAP7D1, MAPK8IP2, MFN1, MFSD2A, MGAT1, MICALL1, MLX, MLYCD, MMD, MMP13, MMP15, MPHOSPH9, MRPS18A, MTMR11, MYB, MYL9, MYO9B, NCOR1, NDRG4, NFIC, NFKB2, NFKBIA, NFKBIE, NPC1, NPLOC4, NUFIP2, OPA1, OSBPL10, PDZD8, PGC, PGLYRP2, PHETA1, PLA2G7, PLEKHA8, POLH, PPP1R15B, PPP2R2D, PPP6R1, PRORP, PSCA, PUSL1, RASL11A, RBM24, RELT, RHBDF2, RUNX2, S100A14, S100P, SCARA3, SDC1, SEC13, SEC24A, SERINC2, SFN, SHROOM3, SLC16A3, SLC30A7, SLC35G1, SLC38A1, SLC3A2, SLC5A6, SLPI, SMIM13, SNCG, SPPL2A, SPSB1, ST6GAL1, ST6GALNAC4, STK39, STX1A, TEAD3, TGIF1, TMED9, TMEM37, TNFRSF10B, TNFRSF21, TNS4, TOR1AIP2, TRAF2, TRAF3, TRAPPC14, TRDN, TUBD1, TXNRD1, UBE2K, UGDH, VDR, VSIG10L, WHAMM, WIPI1, ZIK1, ZNF217, ZNF492, ZNF550

Column: NIHMS1797327-supplement-8.xlsx-LNCaP_LDN193189-LNCaP_LDN_Day7_DN
Caption: selective BMP-R1 inhibitor LDN193189 (Hao et al., 2010) in control and TP53-silenced LNCaP cells (**Table S7**)
Genes (31): ADRA2A, AGR2, ATOH8, CIB2, CLEC7A, CYP4F8, DEFB132, DNASE1L3, DPP4, FOXN1, GCG, GNAI1, GRIN3A, GSTA2, HMGCS2, IGFBP3, IL1RN, IL36G, IL36RN, LGSN, LRFN2, LRRC31, MSMB, NAALAD2, RBM24, SLURP1, SPRY4, TTR, UNC13C, VAV3, ZPLD1

Column: NIHMS1797327-supplement-8.xlsx-LNCaP_LDN193189-LNCaP_LDN_Day7_UP
Caption: selective BMP-R1 inhibitor LDN193189 (Hao et al., 2010) in control and TP53-silenced LNCaP cells (**Table S7**)
Genes (72): ADCY5, ADGRB2, AHRR, C1QTNF9B, CACNA1C, CCL2, CERK, CHST2, CNKSR3, COXFA4L2, CREG2, CTSS, CYB561A3, DNAH5, DUSP4, FAM13A, FBXL7, GAB3, GCLC, GPR63, HES6, HOXC4, HTR6, HTRA1, IRX3, IRX5, ITGAM, JAG1, KCND3, KITLG, KLF8, LCN2, LENEP, MAB21L4, MAMLD1, MCTP1, MDGA1, MICAL2, MIPEP, MYLK, NIBAN1, NRIP1, NRP1, NRXN1, NTS, NUDT4, OR51E1, PARP6, PAX1, PCDHGB1, PIGR, PIPOX, PLCB4, PLK2, RAMP1, REPS2, SACS, SDCBP2, SLC12A2, SLC22A10, SNPH, SOCS2, SPTLC3, SYN3, SYT17, TIMP3, TMEM138, TMEM200C, TMEM74B, TNFRSF19, TOX3, TSHZ2
